Paper: PMC12383805
Source: Rummagene, which extracts columns of genes from supplementary tables. Genes are given as human symbols even where the study used another organism, and not in the table's order.

Column: bioengineering-12-00804.nxml-Table_2-Gene
Genes (5): HDAC9, ZCCHC14, CASZ1, COL4A2, BNC2
